Paper: PMC9335103
Gene lists read by software from the paper's tables and supplementary files (Rummagene). Names were converted to human gene symbols, whatever the organism studied; row order is not kept.

Column: 2021_280003_WAI_TAB14_SUPP.xlsx-Sheet1-Unnamed_1
Genes (162): CYLD, CDV3, NIPSNAP2, RAD18, STAT3, CNOT6, PSMC2, CALCOCO1, ATP6V1A, TMEM126A, SSR1, CALM2, STAMBP, YWHAZ, ERG28, HNRNPK, MTMR9, SAMD9, FYRD1, CCNG2, FNIP2, MINDY2, NFS1, TET3, STAM, TTC27, FNDC3B, ATF2, HNRNPUL2, BTN2A2, LYST, EIF4A1, MYC, SLC7A6, QKI, TRIM38, ARF1, TRIM21, LEPROTL1, NDUFB5, FAM135A, WDR82, CDC73, RRN3, CLTC, UBE2N, DYNLT1, ACOX3, WSB2, HAT1, CXCL10, USP22, IKZF1, CDKN1B, WARS1, ABI1, EEA1, ADIPOR1, ECD, EPC1, VPS37A, TSLIG3B, PTPRJ, G3BP1, SP2, ARID4B, TBCEL, TBC1D20, HSPA9, HLA-DRA, ZNF562, SAP18, PDCD10, CRTC3, ETV3, PAFAH1B1, SCOC, AK3, CNOT4, ACTR3, ENTPD4, ZNF436, GNPTAB, SPATS2L, SACS, DICER1, XRCC5, PEBP1, OCIAD1, CFLAR, ARPC2, WDR37, TCF7L2, BZW1, DIDO1, TAP2, MAML2, RNF19A, HLA-B, HERPUD1, GLUL, THUMPD1, UBE3A, FCHO2, KDM5B, TP53BP2, PDIA6, NR2C1, DCTN4, XPO1, SP100, CALR, ACSL4, BMP2K, TMEM50A, TNFAIP3, HSBP1, ZBTB1, PLRG1, COMMD2, OXSR1, PSAP, HMGB1, RABEP1, MIGA1, LAMP2, KLHDC10, MFSD6, NCOA4, IDE, ATF7IP, FNDC3A, TMSB10, PTPN1, SRP14, NT5C2, GOT2, SNX25, TRIM24, RBM4, ARL4C, PRDM1, RABL3, TMPO, PIKFYVE, CLIP1, FLVCR1, SMAP2, TANK, DSTN, SNRK, NAPB, NSD1, BUB3, MAX, PARP14, VPS45, SH3BGRL, OAS2, NFAT5, SCAMP1, STAT1

Column: 2021_280003_WAI_TAB8_SUPP.xlsx-Supplemental_Table_X-Unnamed_0
Genes (237): SND1, ACSL4, OR2M3, CD27, GPR3, ZNF454, SLC6A16, ANXA5, HDHD2, ADM2, H4C3, OR2T8, ADRB1, KLHL6, NCF1, DRAM1, MPHOSPH8, SLCO4C1, RNASEL, ATOX1, PLEKHS1, ZC3H12D, OR2T12, CPLX4, IL4R, MMP27, PCTP, RIMS3, SYCE2, NIPA1, TAAR8, KITLG, EPHB1, SURF1, DEFA5, NFKB1, CFAP299, ADI1, BIRC3, GCA, UBE2D1, SLC39A8, HTRA4, FHIP1A, PIGR, GRAMD2B, ABI3BP, H2AC8, FBXO34, CYYR1, SNAPIN, RNASE1, TIMD4, CD2, DACT1, CDC42SE2, ADRB2, SUPT5H, CASP5, PSMA3, HS3ST3A1, SLC1A3, MED22, KDSR, BATF, INHBA, ZBTB1, TNS3, HSD11B1, CYB5A, CHI3L1, NUBP1, SMAP2, MRO, CYB561A3, MACC1, HNRNPCL1, CDH20, NOAZFP, GALNT3, L1TD1, ERBB3, GIPC2, PCBD1, SYCP3, PTBP2, RRN3, NAB1, FMN1, ATP6V1A, INPP5A, ZNF683, ZDHHC17, SMIM43, ADAMDEC1, PCSK5, OSBPL6, UBD, RGSL1, ACTR6, TRAT1, CD8A, FLYWCH1, H4C4, PAPPA, TRAFD1, CNGA1, ARHGEF18, ZBED2, SCPEP1, TOX, HSD3B1, ZC3H12A, MGAT1, TMEM176B, PLEKHG3, PPFIA2, ENPEP, TMEM176A, FAM78B, GATA6, CATSPER2, VDR, MAGEA2, NME5, CD82, CLU, GPRC5A, GLRX, HSD17B4, CNIH3, TF, THEMIS, ANKRD18A, ASPN, OR10J1, TNFRSF9, ACP2, LIPH, TRIM66, SERPINB4, CXCR5, ZSCAN9, PLA2G7, CSTA, FSIP2, WFDC6, FASTKD4, ZRSR2, PLA2G2D, GALM, MSMB, TMPRSS2, CYLD, FBXW9, FGF4, CCNJL, ZSCAN30, ARPP21, LILRA4, ZNF98, RAVER2, NALCN, GP1BA, PTGDS, ARL3, C1orf146, DENND2C, RPE, NEUROD1, DCTN5, AP1M2, HMGN3, AGR2, DMBT1, CD3D, TPD52L1, SFRP1, TAPBP, TLR8, CTDSPL, IGF2, PODXL, POP4, C3orf38, TCEA3, SLC4A4, ADAM19, C6orf58, JTB, TMEM45B, RAP1B, ZNF518B, HOXB7, ARHGAP1, TMLHE, H2BC13, VLDLR, ENPP2, CTSS, DENND2D, KLRC1, FLNB, IGFBP2, SH2D1B, CSF2RB, PHETA1, INTS10, OAZ1, PRRT1, CD3G, NMT2, DYNLT2, CPM, BLVRA, TENT5A, ELN, C2orf78, LMNA, SIGLEC10, NEXN, SGPP2, JAG2, ITGB5, ACAT2, ANKRD31, HLA-DQB2, ITGAD, PDRG1, OGDH, SGTB, CHI3L2, KCNJ10, ENTPD3, PIGL, UGGT2, NIPAL1

Column: 2021_280003_WAI_TAB8_SUPP.xlsx-Supplemental_Table_X-Comparsion_PTCL-EBV_vs_PTCL-NOS
Genes (92): NCF1, CASP5, MGAT1, CFAP299, GLRX, TRAFD1, ACP2, PSMA3, GCA, ENTPD3, ATOX1, OGDH, ZBTB1, IL4R, NUBP1, HLA-DQB2, NOAZFP, FAM78B, NAB1, ACSL4, DRAM1, CYLD, ACAT2, SLC39A8, ADI1, OSBPL6, SGTB, CD2, CYB561A3, SIGLEC10, CDH20, ADAMDEC1, INTS10, ARL3, TNFRSF9, DCTN5, C2orf78, HTRA4, H2BC13, SMAP2, TLR8, CDC42SE2, CYB5A, RRN3, TMEM176A, TENT5A, ANXA5, CSF2RB, OR2T8, H4C3, CPM, UBE2D1, KITLG, OAZ1, HDHD2, H4C4, RIMS3, TIMD4, JTB, PLEKHG3, GALM, SCPEP1, CLU, CD27, DYNLT2, RAP1B, SMIM43, PCBD1, CHI3L1, SGPP2, ENPP2, HSD17B4, HSD11B1, BIRC3, HNRNPCL1, ACTR6, CHI3L2, UBD, POP4, TNS3, SND1, TMEM176B, TAPBP, EPHB1, CTSS, SLC1A3, CD8A, BATF, SLC6A16, KDSR, C3orf38, ATP6V1A
